Source: Rummagene, which extracts columns of genes from supplementary tables. Genes are given as human symbols even where the study used another organism, and not in the table's order.

Genes (8): COMP, SV2A, ITGB1, HMMR, ITGB3, COL6A1, SDC1, FIGNL1
Column: CGT-24-249.nxml-Table_1-Gene

Paper: PMC11071652
